Paper: PMC3971347
Gene lists read by software from the paper's tables and supplementary files (Rummagene). Names were converted to human gene symbols, whatever the organism studied; row order is not kept.

Column: gm520-S3.xls-Reduction_-_Asm_Ex-Gene_Associated
Caption: genes were associated with proinflammatory/immune processes, pathways and cells (Table S2 in Additional file **3**)  Additional file 3Contains results of GEA of gene sets  Click here for file
Genes (5): VIPR1, MYO1A, ALDH3B1, CLDN8, PDE1A

Column: gm520-S2.xls-Peak-D2_Genes-Common_Genes
Caption: of group-based PCA indicated all study groups exhibited a clear transition between BL and D**2**  Additional file 2Contains lists of common, shared or distinct genes identified in comparative analysis of ARI-associated profiles for the peak, reduction and resolution stages of ARI  Click here for file
Genes (53): CXCL13, SPP1, CCL2, FCN1, RSAD2, PRF1, SERPING1, LILRA3, IFI6, LILRA2, UBD, LAG3, GBP5, AIM2, IFIT3, WARS1, IFIT1, IFIT2, IL6, GZMB, CXCL11, LILRA4, PLEK, GBP1, CCL19, OAS3, IFI44L, CXCL10, CCL4, ISG15, ADGRE2, BCL2A1, CLEC4E, CD163, GBP4, TNFSF13B, AQP9, CCL8, LILRB3, IL1B, IL4I1, FPR1, CSF3, ZBP1, CALHM6, CXCL9, LILRB2, IFNG, SLAMF7, MMP12, HSD11B1, CCL3L3, OASL

Column: gm520-S2.xls-Peak-D2_Genes-Unique_to_Group
Genes (12): BATF3, ENPP2, IFI35, USP18, SLAMF1, ART3, HERC5, P2RY14, ADGRE1, OAS2, MCEMP1, IL10

Column: gm520-S2.xls-Peak-D2_Genes-Unnamed_2
Genes (8): GPR183, GPR84, SIGLEC10, MS4A4A, SAMD9L, IL2RA, SNX10, IL3RA

Column: gm520-S2.xls-Peak-D2_Genes-Unnamed_3
Genes (7): CD69, EGR2, CCR1, C1R, DUOXA2, TNFRSF1B, TNFAIP6

Column: gm520-S2.xls-Peak-D2_Genes-Unnamed_4
Genes (18): HLA-DRB3, STAT1, FAM20A, SLAMF8, SAMSN1, RUBCNL, CYBB, CEACAM1, GIMAP6, PLA2G7, IL18RAP, XAF1, MYO1G, DUOX2, IFITM1, FGL2, FYB1, TMEM176B

Column: gm520-S2.xls-Peak-D2_Genes-Unnamed_7
Genes (6): TNIP3, HAPLN3, TREM1, LILRB1, GIMAP5, APOBEC3A

Column: gm520-S2.xls-Peak-D2_Genes-Unnamed_10
Genes (7): IDO1, SRGN, IL21R, FCGR3A, FCGR3B, MNDA, GLT1D1

Column: gm520-S2.xls-Peak-D2_Genes-Unnamed_12
Genes (6): LAIR1, MX2, IL18BP, ZBTB32, XCL1, NEXN

Column: gm520-S2.xls-Peak-D2_Genes-Unnamed_13
Genes (11): FPR2, CSAG1, LILRA5, APOBEC3B, HAMP, CD274, CCR7, HK3, BATF2, SOCS1, CLEC4D

Column: gm520-S2.xls-Reduction-D2_Genes-Common_Genes
Genes (33): RSAD2, GBP1, MMP12, LILRA3, CSAG1, CXCL11, SLAMF7, CCL3L3, LILRB3, GBP5, IL6, SLAMF1, CCR7, CXCL9, GZMB, PRF1, CCL4, LILRB2, CCL19, WARS1, CALHM6, GBP4, LILRA4, CCL2, IFIT3, IFNG, IL4I1, CXCL13, IFIT2, CXCL10, FCN1, IFI44L, CCL8

Column: gm520-S2.xls-Reduction-D2_Genes-Unique_to_Group
Genes (21): APOL4, APOL1, HAPLN3, ETV7, APOL3, HERC6, OAS1, OAS3, IRF1, PLAUR, IFI35, TNFRSF6B, SOCS3, PTX3, IL10, APOBEC3B, SECTM1, APOBEC3A, ART3, CHI3L1, OAS2

Column: gm520-S2.xls-Reduction-D2_Genes-Unnamed_2
Genes (6): CWH43, IL3RA, ICAM2, CX3CL1, SHD, IL2RA

Column: gm520-S2.xls-Reduction-D2_Genes-Unnamed_4
Genes (35): SLC15A3, LCP2, HLA-DRB3, GPR65, FCER1G, TMEM176B, P2RY14, FYB1, CD53, IGSF6, AOAH, IL18RAP, RUBCNL, CD37, CYBB, NCF1, LRRC25, MYO1G, CD48, TMEM176A, LCP1, PLEKHO1, GIMAP8, WIPF1, TYROBP, GIMAP6, FGL2, CMKLR1, LAMP5, PLA2G7, TRPV2, SLAMF8, RGS1, TIGIT, AIF1

Column: gm520-S2.xls-Reduction-D2_Genes-Shared_Genes
Genes (8): IL1B, TREM1, ADGRE1, ADGRE2, FPR2, HCK, MARCO, TNIP3

Column: gm520-S2.xls-Reduction-D2_Genes-Unnamed_7
Genes (5): LILRB1, BCL2A1, PLEK, IL18BP, CSF3

Column: gm520-S2.xls-Reduction-D2_Genes-Unnamed_10
Genes (12): SERPING1, IDO1, LAG3, MNDA, LAIR1, TNFSF13B, FCGR3B, IL21R, ZBTB32, SNX10, FCGR3A, GIMAP5

Column: gm520-S2.xls-Reduction-D2_Genes-Unnamed_12
Genes (5): NEXN, RIGI, USP18, TMEM140, IRF7

Column: gm520-S2.xls-Reduction-D2_Genes-Unnamed_13
Genes (22): SOCS1, MX2, BATF3, CD274, LAMP3, ZBP1, HAMP, LILRA2, AIM2, HSD11B1, LILRA5, SPP1, ENPP2, OASL, SAMD9L, HERC5, IFIT1, GPR84, HK3, DUOXA2, BATF2, ISG15

Column: gm520-S2.xls-Reduction-D2_Genes-Unnamed_14
Genes (6): CLEC4D, CD163, IFI6, CD69, EPSTI1, CLEC4E

Column: gm520-S2.xls-Reduction-D6_Genes-Unique_to_Group
Genes (14): RACGAP1, E2F1, E2F8, BRCA1, SHCBP1, GXYLT2, RDM1, SAMD13, RECQL4, FANCI, TRAIP, EXO1, NEK2, CDC6

Column: gm520-S2.xls-Reduction-D6_Genes-Unnamed_2
Genes (11): FAHD2A, CHTF18, CENPW, CCNE1, KPNA2, CCDC178, APOBEC3A, CCT6B, REEP2, ANXA9, ACO1

Column: gm520-S2.xls-Reduction-D6_Genes-Unnamed_4
Genes (57): PHYH, HSD17B13, ERICH5, INHBB, TMEM178A, ANKUB1, CNGA3, ERBB4, PDE1A, SQLE, BHLHE41, FMO5, PZP, IYD, SLC16A12, SCGB3A1, CLDN8, CLDN16, SHANK2, VWA3A, SLC47A2, KLHL6, ALDH3B1, REM1, SEC14L3, LMCD1, RHCE, ERICH3, CWH43, DYNLT5, GNMT, RGL3, RAB3B, MLF1, VWCE, VIPR1, AMY1C, IQCH, ADSS1, PAGE5, DNAH7, MAOB, KRT24, LARP6, MYO1A, CFAP47, FAM107A, FGFBP3, SLC23A1, HDAC5, SSUH2, CHKA, TMCO5A, TENT5C, PLCB4, DSCAML1, SLC16A11

Column: gm520-S2.xls-Reduction-D6_Genes-Shared_Genes
Genes (9): KIF15, CENPU, KIF4A, TICRR, HJURP, CDT1, DEPDC1B, CENPE, DTL

Column: gm520-S2.xls-Reduction-D6_Genes-Unnamed_12
Genes (5): TEDC2, UBE2T, CHAF1B, HELLS, ASF1B

Column: gm520-S2.xls-Reduction-D6_Genes-Unnamed_13
Genes (60): KIF2C, CCNA2, DLGAP5, PIMREG, GTSE1, CDC25C, AURKB, SKA3, CDK1, BIRC5, CCNB2, PBK, ZWINT, UBE2C, CDCA5, CCNB1, CDCA3, CENPF, TOP2A, FOXM1, CENPA, NCAPG, PRC1, TYMS, RAD54L, HMMR, CEP55, OIP5, MELK, AUNIP, SPC25, PTTG1, CDKN3, NUSAP1, ESCO2, KIF23, NUF2, PTTG2, ANLN, CDC45, NCAPH, TTK, CDCA8, GINS2, RRM2, CENPM, TROAP, BUB1, CDCA2, BUB1B, KIF11, PCLAF, PKMYT1, TPX2, ASPM, SPAG5, CDC20, PLK1, KIF20A, TK1

Column: gm520-S2.xls-Reduction-D6_Genes-Unnamed_14
Genes (5): MKI67, CKAP2L, MT3, KIFC1, FCER1A

Column: gm520-S2.xls-Resolution-D6_Genes-Common_Genes
Genes (15): IL4I1, AIM2, TNFAIP6, AQP9, CXCL9, GLT1D1, CD163, FCGR3A, LILRB3, CCL2, BCL2A1, KRT24, TREM1, FPR1, CXCL10

Column: gm520-S2.xls-Resolution-D6_Genes-Unique_to_Group
Genes (38): CD53, LILRB1, HERC5, IFIT1, TYROBP, LRRC25, LILRA5, EMP3, LILRA3, UBD, MCEMP1, ZBTB32, PLEK, CALHM6, SLAMF8, TMEM176A, EDN1, MYO1G, LILRA4, CD86, GPR65, TASL, CD274, P2RY6, TLR8, CLEC4D, ADGRE1, XCL1, CCL19, AIF1, MARCO, APOL6, C1orf162, HAMP, ZBP1, CD84, CCL8, FCN1

Column: gm520-S2.xls-Resolution-D6_Genes-Unnamed_2
Genes (15): NEXN, CLEC7A, C1S, ITPRIP, CXCR4, IFITM2, KIF23, NME8, CD300C, HK2, HLA-DRB4, SOD2, GAL, IFITM3, DDX60L

Column: gm520-S2.xls-Resolution-D6_Genes-Unnamed_3
Genes (39): CDC25C, CCR1, DLGAP5, CCNB2, OIP5, DUOXA2, CDCA8, ANLN, CENPE, TK1, RAD51AP1, PKMYT1, TACC3, SLCO4A1, UBE2C, NUF2, MCM10, CDCA5, E2F1, ERCC6L, SHCBP1, HCK, RAD54L, GIMAP4, KIF15, NCAPH, NAMPT, EXO1, GJB2, CDKN3, FAM20A, DEPDC1B, UHRF1, KIF20A, PCLAF, MYBL2, HJURP, ESCO2, SERPINB7

Column: gm520-S2.xls-Resolution-D6_Genes-Unnamed_4
Genes (13): STAT1, IL18RAP, PRC1, DDIAS, KLK10, ABCA1, LCP2, IFNG, GIMAP6, CDCA2, MELK, MMP25, FGL2

Column: gm520-S2.xls-Resolution-D6_Genes-Unnamed_8
Genes (16): CENPA, CDC45, BIRC5, CEP55, SPC25, CXCL13, TNFRSF6B, FOXM1, GTSE1, TICRR, TNIP3, PBK, TOP2A, KIF2C, AURKB, TPX2

Column: gm520-S2.xls-Resolution-D6_Genes-Unnamed_9
Genes (18): TNFSF13B, IFI44L, LAG3, CXCL11, OASL, GBP5, SLAMF7, RSAD2, FCGR3B, OAS3, ISG15, SERPING1, WIPF1, IFIT3, GNLY, ADGRE2, GZMB, IFIT2

Column: gm520-S2.xls-Resolution-D6_Genes-Unnamed_10
Genes (13): IDO1, GBP2, CXCL3, MNDA, CSF3R, NUSAP1, RRM2, NCAPG, CCNA2, IL1B, DUOX2, TYMS, FPR2

Column: gm520-S2.xls-Resolution-D6_Genes-Unnamed_11
Genes (10): IGSF6, IFITM1, FYB1, HLA-DRB3, EPSTI1, SECTM1, TMEM176B, CCL3L3, CSF3, CXCL2

Column: gm520-S2.xls-Resolution-D6_Genes-Unnamed_12
Genes (11): CYBB, FCER1G, GBP4, XAF1, FCGR2A, IFI6, IL32, PTPRC, MS4A4A, CMKLR1, SRGN

Column: gm520-S2.xls-Resolution-D6_Genes-Unnamed_14
Genes (5): ASPM, PLK1, APOBEC3B, CLEC4E, ADM
